Paper: PMC8771839
Source: Rummagene, which extracts columns of genes from supplementary tables. Genes are given as human symbols even where the study used another organism, and not in the table's order.

Column: ijbsv18p1039s1.xlsx-down-gene_id
Caption: Supplementary table  Click here for additional data file
Genes (526): CDC123, SMG8, PFAS, FARS2, E2F2, TUBA1A, NOL7, TUBA1C, PLEKHG4, NKX3-1, MYH11, ADI1, GPD2, CDC6, KPNA2, SH2B3, DMC1, MCM5, ESCO2, PSMD12, DSCC1, GRWD1, CTPS1, LRRN4, SPC25, SKP2, SMARCC1, SNRPD1, TDG, E2F1, NDC80, AP4S1, NOL6, HAUS5, PRAG1, ENDOD1, PHF5A, BHLHE40, TIMCC, CENPP, MRPL37, GPR19, ABCA1, KIF21B, EMP2, KIF24, GINS4, RAB36, HMCES, C3orf52, MAP1LC3C, SETMAR, SLC5A6, DCST1, MAPRE1, CENPO, POGLUT3, FEN1, PTPN7, RAD9B, LIG1, SLC29A1, MYH15, MRTO4, IL1R1, DDX39A, MSH2, CENPW, EIF2B1, RRM1, SLC1A3, TXLNG, MYCBP, AKAP12, MAK16, TERT, C19orf47, CRABP2, NOP58, NME1, EBNA1BP2, TONSL, DUT, METTL3, FADS1, LSM3, UTP4, SRSF6, MYBL2, TRAIP, CENPU, NDE1, PRPF4, LANCL2, FIGNL1, DSN1, DDX56, PLSCR4, DBR1, ATAD2, SRCAP, ACOX2, LDHA, DNAL1, GPR75, FANCI, GPN3, CTNNAL1, POLA2, EFNB2, RFC2, TFB2M, SLC25A13, SKA3, FRY, NSMCE4A, IL31RA, DNMT1, RPA2, RBM3, SHROOM3, POLE2, ISG20L2, MNS1, NASP, NCR3LG1, TRMT61A, ERCC6L, MCM7, SACK1D, MAD2L1BP, FABP5, NCAPH2, TSR1, DGCR8, ELL2, URB2, FAM111B, THBS1, PHB1, GEN1, ROR1, BMERB1, MCM8, PCNA, NGDN, SRM, DHX37, HDAC1, TICRR, DNAJC2, MRM2, DOC2B, SLC7A2, LTBP2, FAIM, DDX28, DCLRE1B, MTFR2, DERL3, SPC24, NUP35, PLAAT1, RFC4, ADPRH, MRS2, NIP7, ZWINT, KIF5A, AUNIP, CHAF1B, PA2G4, VRK1, UHRF1, WDR4, DRC8, ARHGAP29, BICD2, LIN9, GTF3C6, LHFPL4, NUP155, SCN2A, CPPED1, TEDC2, TUBA1B, VPS35, CROT, CUBN, MCL1, MPP3, IGFBP2, ELP5, MRPL15, ABCB9, DHCR24, PSME3, PLK4, POMK, MAT2A, NCAPD3, RECQL4, TRA2B, EXO1, GABRA2, PRIM1, DHX9, TCF19, LRRC59, MCM4, H2AZ1, RSPH4A, NCAPG, P2RY2, ZNF606, CLSPN, RBL1, STOML2, JAM3, RABEPK, INO80C, VWA1, HROB, RAD54L, GDAP1, PPIL1, ALYREF, VIM, CSGALNACT1, PRMT6, E2F8, HNRNPM, ZNF367, RYR3, GPHRA, FARSA, TOR1A, MELK, POLE, CDCA5, FANCA, PAQR5, GINS2, L3MBTL2, COMMD4, MARCKS, DTYMK, CYP2J2, GABPB2, MFSD2A, CTSL, POP1, PLP2, SRSF2, CCDC150, KCTD3, PER2, SERPINB8, MCM10, MRPL1, SLC9A2, NOL12, NUCLEOLIN, CDC45, ZNF200, MCM2, PPP1R3F, TMEM97, RGS4, EXOSC9, ZC3HAV1L, HSPE1, SLIRP, GMNN, RANBP1, TMT1B, TTI1, PPIF, BRME1, TMEM70, INAVA, HGH1, PASK, WDR76, SLC19A3, ZNF438, APOBEC3B, DHFR, FUS, POLD3, HDGFL3, PSD3, SUSD4, SF3A3, GINS3, TAGLN2, PEX10, CD8A, TOE1, RPP40, PPRC1, PEAR1, CXXC4, TK1, RFC5, EXOSC6, NCAPH, SMC1A, EXOSC10, NRGN, CCT2, SEPTIN4, BCOR, CEP76, HNRNPDL, PRSS22, POLA1, CENPN, DNAJA1, ERAL1, FANCD2, NUP214, UMPS, NCAPG2, TRMT6, KIF22, ORC6, CCT5, ARL6IP6, PMPCA, TSFM, PCLAF, SLC35F2, TRMT10C, MYO19, LAMP3, TFDP1, USP37, NUP93, POLE3, MCM9, PRR22, SNRPB, IL20RA, IKZF3, SLC39A14, FAM131B, FANCB, FBXO5, NPR2, LMNB1, APOC1, HAUS8, FKRP, TCOF1, TPM3, DNLZ, CERKL, PRPF3, PRKDC, CCNA2, SCCPDH, DNAAF11, NOSTRIN, CLCN2, GINS1, CASP2, ETF1, DNA2, MTBP, PCDHB7, BCLAF1, DNAJC9, MAPK15, COMMD9, ASRGL1, ACAT2, NINJ2, ARSB, ATP5MC1, TOP3A, HELLS, CDCA4, JPT2, CSE1L, ABHD11, STC1, NDUFAF6, KRT7, EGR3, PDGFRA, POLR2C, PRDM11, ZNF483, CDCA7, HNRNPU, SRSF1, DNAJA4, HSPH1, ATF5, VAMP8, ZEB1, PUS3, ATP6V0D1, SLC35B1, TYMS, DLC1, HGF, TIPIN, CCNE2, PRTFDC1, EIF1AX, RRM2, CDC25A, PRKAR1B, RASL10A, PSMC3, EIF5, TFRC, EXOSC2, PDSS1, CYB5B, HAT1, CCNF, CRPPA, DTL, CHAF1A, STXBP5L, PLIN2, NOP56, STAG1, LSM5, ZNF180, TXNL4B, TEX261, TRIP13, COPS3, EFTUD2, MACC1, CGAS, ORC1, RAD51D, RBMS1, SEC14L4, DDX49, PLAA, SHCBP1, KHSRP, PSPC1, ARPC5L, TDO2, DOK3, ZNF473, TRIML2, VDAC3, TAF5, EIF1AD, ZNF695, ZDHHC6, RAN, DGKG, POLN, NFATC2IP, MRPS18C, MCM6, SPATA33, PSMD13, EMC3, MAD2L1, UTP20, METTL1, SRSF3, HMGB1, BRCA2, FADS2, SRSF7, WNT5B, KPNB1, EIF4A3, PPIE, OIP5, TFAM, NUP188, SH2D4A, HSPA8, NUP62, GSR, SMPD4, NRP1, PSMC3IP, ARHGEF26, SLC19A1, PHF19, RFC3, USP11, WDR90, MCM3, KIF11, TEX10, ST6GALNAC6, HNRNPH1, SMN1, SCRN3, AOX1, PRR3, MRPL21, XRCC2, DLAT, DDX19B, PGBD2, LARS2, TTLL11, LUM, RNF157, ZNF714, NETO2, E2F4, RNASEH2A, LPIN1, C1QTNF2, SUSD1, BRCA1, SNRPD3, NSUN2, CLN6, UBR7

Column: ijbsv18p1039s1.xlsx-down-gene_name
Caption: Supplementary table  Click here for additional data file
Genes (525): PLK4, ZNF180, SKP2, NUP155, OIP5, TAF5, NME1, COMMD9, SRSF6, EMP2, CENPW, STAG1, SPATA33, CERKL, GABPB2, ABCB9, PER2, NGDN, METTL1, LARS2, VDAC3, HNRNPDL, SETMAR, THBS1, GTF3C6, CCT5, UTP4, HAT1, PSMD12, RBMS1, TFRC, NASP, EXOSC6, MCM2, SHCBP1, LUM, ISG20L2, SNRPD3, UHRF1, DNAJC9, C3orf52, DDX19B, CCT2, INO80C, GMNN, BRME1, PUS3, METTL3, PAQR5, BICD2, LAMP3, AKAP12, TIPIN, SRSF2, VPS35, CHAF1B, RECQL4, COPS3, SRSF3, TAGLN2, NDC80, PCLAF, DCST1, CROT, MYBL2, TK1, CD8A, DTL, CLSPN, PRTFDC1, ZNF695, PGBD2, TOR1A, TRMT10C, USP37, SACK1D, DHX37, BMERB1, RFC4, MAP1LC3C, LDHA, SRSF7, MAT2A, IKZF3, DSCC1, ZNF483, KRT7, LSM5, GRWD1, RAD54L, CCNA2, STOML2, SLC9A2, LHFPL4, RAD51D, POMK, PHF19, PLAA, JPT2, IL20RA, PRSS22, FANCB, PSMC3IP, SLC1A3, POLD3, SKA3, GPD2, PSME3, NOP58, TYMS, BRCA1, ALYREF, DERL3, MCM9, GDAP1, CRABP2, DHX9, NUCLEOLIN, NOL12, TIMCC, PRPF4, GINS3, MPP3, DDX39A, ELL2, MRPS18C, DDX56, MCM5, ARHGEF26, TOP3A, TRAIP, TDO2, GINS1, RAB36, HGH1, RGS4, PRKAR1B, PCDHB7, MFSD2A, PLIN2, MRTO4, BRCA2, ZWINT, URB2, CDC25A, FANCI, TUBA1C, MTFR2, CHAF1A, EBNA1BP2, FANCA, MAD2L1BP, ABCA1, SMG8, KIF5A, DMC1, TRMT6, TFB2M, ATAD2, LIG1, UBR7, WNT5B, CLN6, NUP214, ZNF714, RFC3, TRIP13, DTYMK, DRC8, TTI1, NUP35, POGLUT3, KHSRP, DNMT1, RASL10A, LSM3, GPHRA, NOP56, DDX49, RAD9B, DGCR8, POLA1, GINS4, DLC1, H2AZ1, PRIM1, TPM3, MRPL21, E2F1, CPPED1, RPA2, MNS1, BCLAF1, RPP40, TMT1B, BCOR, LANCL2, EFNB2, CDCA7, MCM6, STC1, CUBN, GPR75, PPP1R3F, PHF5A, ESCO2, PSMD13, ORC1, LRRN4, KIF11, SRM, SLC39A14, POLE3, TTLL11, PMPCA, SCN2A, TXLNG, PSPC1, ARSB, MSH2, TFDP1, RFC2, DCLRE1B, TXNL4B, ORC6, PTPN7, FEN1, MACC1, TUBA1B, ZC3HAV1L, DNAJC2, MYH11, GSR, SCCPDH, DUT, IGFBP2, TEDC2, HSPE1, NUP93, TICRR, SLC7A2, BHLHE40, DBR1, RAN, MTBP, NIP7, VWA1, SRSF1, PRPF3, CENPO, ARHGAP29, FRY, MAPK15, ZDHHC6, AOX1, FAM111B, STXBP5L, ELP5, SPC25, FUS, NSUN2, PLSCR4, NSMCE4A, AP4S1, PASK, RSPH4A, LPIN1, WDR90, C19orf47, CDC6, P2RY2, LMNB1, DHFR, PRKDC, TDG, HROB, PHB1, RYR3, MCM4, NUP62, USP11, GEN1, ZNF438, CYP2J2, FIGNL1, CXXC4, POLR2C, ARL6IP6, DOC2B, PPIF, PPIL1, PEX10, EXOSC2, SF3A3, ZEB1, DSN1, EIF1AD, EXO1, DGKG, PSMC3, FARSA, CGAS, ENDOD1, NKX3-1, PA2G4, PLEKHG4, POLA2, TSFM, PLAAT1, FADS2, CDCA5, PDSS1, RNASEH2A, TCOF1, PPIE, FABP5, MAD2L1, KIF24, KPNA2, MRPL1, TOE1, WDR4, TSR1, CTSL, RRM2, EGR3, GABRA2, ETF1, NCR3LG1, NDUFAF6, TEX10, EXOSC9, TRMT61A, FAM131B, DNAJA1, TRIML2, NOL6, SLC35F2, PPRC1, LIN9, CENPN, RBM3, RANBP1, ABHD11, DHCR24, XRCC2, POLE2, ACOX2, PDGFRA, MYH15, CCNF, UTP20, SPC24, EIF4A3, FADS1, KIF22, DOK3, NOSTRIN, L3MBTL2, TFAM, WDR76, MYCBP, EIF1AX, HDGFL3, HMCES, MCM7, ZNF200, PRMT6, NOL7, MRM2, PFAS, NRGN, DLAT, NFATC2IP, ERCC6L, MRS2, ROR1, FKRP, SLC29A1, ZNF473, HAUS5, DDX28, SMPD4, SLC5A6, GPR19, PRDM11, EFTUD2, CTNNAL1, NDE1, NUP188, SRCAP, VAMP8, SLC19A3, MCM3, ERAL1, NCAPD3, TMEM97, KCTD3, TEX261, RNF157, SCRN3, DNLZ, JAM3, POLN, GINS2, FAIM, CEP76, CYB5B, ST6GALNAC6, TERT, MYO19, CTPS1, ADPRH, CENPP, APOBEC3B, IL31RA, EIF2B1, MELK, FANCD2, CLCN2, TRA2B, SUSD4, SUSD1, LRRC59, RBL1, C1QTNF2, ARPC5L, HSPH1, MRPL37, GPN3, DNAAF11, MRPL15, DNA2, NCAPH, CDC45, KIF21B, SMARCC1, NCAPG, HAUS8, E2F2, SNRPD1, CDCA4, FBXO5, SLIRP, COMMD4, TUBA1A, DNAJA4, HSPA8, PRAG1, VRK1, CENPU, NETO2, CSGALNACT1, SERPINB8, MCM8, APOC1, MCL1, SNRPB, EMC3, IL1R1, ATF5, HNRNPU, ZNF606, CCNE2, PLP2, HDAC1, HELLS, HGF, CDC123, SLC35B1, SH2D4A, PRR3, RFC5, CSE1L, RRM1, HNRNPH1, NPR2, VIM, HMGB1, AUNIP, MAK16, NRP1, MARCKS, SLC19A1, HNRNPM, LTBP2, EXOSC10, E2F4, MCM10, SMN1, RABEPK, CRPPA, POP1, SLC25A13, NINJ2, PRR22, POLE, CCDC150, ASRGL1, EIF5, KPNB1, SMC1A, NCAPH2, TONSL, SHROOM3, PSD3, ZNF367, MAPRE1, TMEM70, PCNA, TCF19, PEAR1, ATP6V0D1, NCAPG2, DNAL1, SH2B3, ACAT2, SEC14L4, E2F8, UMPS, ADI1, CASP2, INAVA, ATP5MC1, FARS2

Column: ijbsv18p1039s1.xlsx-up-gene_id
Caption: Supplementary table  Click here for additional data file
Genes (500): S100A14, UST, TRIM22, PELI2, CRELD1, RBMS2, EVA1A, AMOTL2, PREX1, MSN, LTB, CDK18, ZNF467, TMTC2, FILIP1L, CFAP263, EZH1, KIZ, IFI44, FRMD6, JAKMIP3, KLF15, NR4A3, FOS, DDIT4, ZNF474, SH3RF2, IGF1R, PTPRR, ZNF274, EMP1, HBEGF, ST3GAL5, RPL12, DDX60, CPEB2, KIAA1217, SH2D3C, RUNX2, CD44, LDAF1, MPP7, VEZT, MMP15, METTL25B, NRN1, PLXNA2, ZNF534, KLF9, IGIP, FBXL5, SGIP1, EIF2AK4, TNXB, ZDHHC11B, CSF2, WNT4, HLA-B, HOXB8, HABP4, FBXL20, RNF24, ACSM3, OASL, ATG16L2, MYOM1, TRNP1, FRAS1, TCP11L2, CRYL1, CXCL8, MTIF3, AJUBA, FBXW8, BBC3, ALPK1, WIPI1, OSBPL1A, NPC2, SLFN5, TTN, TGFA, FLCN, POU2F2, MVP, CALD1, FCER2, REEP6, CCDC141, CMBL, PRKCA, ZMAT3, ARHGEF28, HSH2D, RNF213, BAIAP3, CORO2A, PTCHD4, ERMP1, COBL, CYLD, LEPR, CRTAP, ITGA3, ZNF404, COLGALT2, AMY2B, GRB10, SOX4, PATJ, TTBK2, CHMP1B, NR1D2, ISYNA1, LAMB3, PCDHB12, STX3, CAMK2D, PTPRG, GRK5, BTN3A1, ZSCAN30, PFKFB2, LAMB1, GJB3, ZNF165, LETMD1, ITGAX, HEBP1, SULF1, SEL1L3, ARID5B, AIG1, ARHGAP12, TSLP, PDCD4, SERPINE2, AFDN, ATF3, ICA1, YPEL3, GDF11, HAS2, IDUA, YPEL4, FGD6, APBB2, EBI3, GLIPR1, CLIP2, CAMLG, MICAL2, TSPAN13, KIAA1755, PTP4A3, OAS2, C1S, SPATA18, CCND1, IFIT2, PCDHB11, EEIG1, RGMB, LACC1, FZD4, FOXN3, GSK3B, SERINC5, PAN2, FAM20A, NEDD4L, JAK3, ANTXR2, KDM7A, MMP14, DBP, SDC4, TRAF3IP2, DUSP1, NFKBIA, CD82, AHCYL2, ABTB2, ENC1, HYDIN, LCA5, WWTR1, FHIP1A, RPS27A, PRKCG, PLAU, SLC46A3, ATXN1, ERBB3, TCAF2, BATF2, MX2, CASP4, CPVL, MT1X, TNS4, TRPC1, ITPR1, RFX5, ZNF883, OTUD1, HDAC9, APOL1, DNHD1, GCKR, TNFAIP3, ANXA1, SLC9A7, EDEM1, TNFRSF21, CA3, MBD5, HAPLN3, PCDHB9, RPS6KA2, C8orf48, GPRC5A, TFAP2A, DHTKD1, TNFRSF9, FUCA1, ABHD14B, ITPR3, RAG1, GLS2, TAS2R20, CD99L2, TBC1D2, CYP11A1, LURAP1L, WBP1, TLE4, MST1R, ZBTB38, HLA-F, IFI6, ADAMTSL1, NEURL3, ZNF843, GABARAPL2, ARHGAP26, GDPD5, LIX1L, IL23A, IGF2BP2, SESN3, GPR155, ARHGAP22, CADPS2, CRMP1, DGKA, FOXO3, MANBA, ZDHHC9, TRIM2, DIRAS2, SMAD3, ZFP36L1, FNBP1L, REPS2, IFIT3, TPM4, KCNJ4, CAB39L, ZNF114, PTPN14, APOBEC3F, TMEM40, BLACAT1, USP2, SCNN1A, B2M, NLRP1, PDE4DIP, PCDH1, CMTR2, TGM2, WWC1, MYL12A, TUBAL3, IFI44L, DOP1B, GPATCH2L, DEPTOR, LDHD, BNIP3L, IFIH1, ARMH4, P4HA1, FTL, TDRKH, DIRAS3, SERPINB1, BCL2L1, TBC1D4, TNF, MYCL, SLC25A27, UAP1, CHD2, OAS1, CEBPG, HIVEP2, SERPINA1, PSAT1, MUC3A, UBE2H, MID2, SMIM14, EIF4B, BCL6, R3HDM2, CTIF, ARHGEF2, MIEF2, RAD51B, STAT2, ALCAM, TP53INP1, CDKN1C, LGALS3BP, BCL9L, H3C10, MCTP1, FMN1, ROBO4, NMRK1, MEGF6, UNC5B, SH3BP4, SERTAD2, CASZ1, SLC22A23, TMEM8B, C1orf52, SACK1A, RNF43, CCN1, GIPR, SH2D5, YPEL5, OPTN, CRY1, SEMA3A, TXNIP, ATP2B4, ZNF277, CTNNBIP1, NAV2, PNRC1, H3C6, CD4, MACF1, CDS1, STPG1, BHLHE41, GNPDA1, BTN3A2, GLTP, SEMA3D, NME7, MYOF, PGGHG, IL15, BTG2, PRMT5, SAT1, IMMP2L, SPRY1, UBE2E1, NAV1, ZC3H6, ZMIZ1, STAT4, ADARB1, PRSS8, SMCO2, FOSL2, RPL9, TM7SF3, FAM110C, SAMD11, SRGAP1, BCAR3, ZKSCAN1, CDKN2B, CCND2, PPFIBP2, MYBL1, DTX4, PARD3B, MYO15B, VCL, TYRP1, IDS, DGKI, CALB2, OPHN1, PRDM8, ARHGAP44, WNT2B, PATL2, ABTB3, PLCXD2, TOM1L2, GBP1, FKBP15, SLC2A12, IFFO2, RGS10, MAST4, KCNN4, PHF21A, KLF4, NFE2L3, SAMD5, TRIM4, PKD1L2, ADSS1, SH3TC2, COL13A1, PAIP2B, PNPLA7, PRSS23, NBR1, DLGAP4, TBC1D8B, SAMD4A, DYSF, BIRC3, TNIP1, MAP2, HOXB9, DIP2A, LRRC23, TRAF1, MYO5B, HKDC1, SH2D2A, TGIF1, RENBP, CYP2E1, FKBP14, PCDHA10, AHNAK2, PODXL, TLCD2, ABAT, ENG, RHOBTB1, MR1, CTH, PPM1H, SATB1, KCNQ3, TGFBR3, CDON, GSDMB, VAX2, POLR3GL, PKP2, IFIT1, SGSM1, CORIN, TJP3, ALS2CL, CCDC191, AMOT, SARS1, ZNF774, EFR3B, KCTD12, GABARAPL1, PTPRB, ARMCX3, AXL, PIK3IP1, GLB1, MGLL, GADD45A, KLHL24, DUSP16, ARSD, VWA5B2, EIF1, TBC1D23, MEX3B, GAB2, SCARF1, RSAD2, PRKAG2, TENT5B, NABP1, NPHS1, IFITM1

Column: ijbsv18p1039s1.xlsx-up-gene_name
Caption: Supplementary table  Click here for additional data file
Genes (499): APBB2, SATB1, TBC1D2, CDKN2B, SERPINB1, PELI2, EIF1, ERBB3, FUCA1, HBEGF, ARMH4, PCDHA10, GDF11, NPC2, GPATCH2L, PRMT5, PRSS8, GLS2, TM7SF3, SERTAD2, SAT1, CSF2, ZKSCAN1, NFE2L3, TSPAN13, LAMB3, TENT5B, YPEL4, CMTR2, KIAA1217, PREX1, TRIM2, TBC1D23, PTCHD4, ARHGEF2, CAMK2D, BBC3, PLCXD2, RNF43, PTP4A3, SMIM14, DDX60, GSDMB, LACC1, AIG1, FRAS1, FHIP1A, COLGALT2, TCP11L2, ARHGAP26, IL15, ZNF474, ARMCX3, GNPDA1, KLF15, ABHD14B, YPEL3, DNHD1, SAMD4A, MGLL, TLE4, SH3TC2, TMEM8B, NEURL3, FAM20A, FOXO3, IL23A, JAK3, CRTAP, GIPR, ITPR1, SCNN1A, ATXN1, RAD51B, C8orf48, TTN, WIPI1, CHMP1B, CASP4, IGF2BP2, MYOM1, ZMAT3, ANTXR2, SH3RF2, MMP15, OTUD1, ZNF165, HAS2, TRAF1, RAG1, GAB2, APOL1, ZBTB38, KCNJ4, EDEM1, SULF1, BIRC3, APOBEC3F, FGD6, RNF24, TCAF2, PHF21A, HOXB8, OPHN1, SLC2A12, ADARB1, TNF, MYCL, CDS1, SCARF1, PLXNA2, COL13A1, CD82, KCNN4, FBXL20, PATL2, PKP2, EVA1A, CPEB2, DGKI, ERMP1, ACSM3, POLR3GL, DBP, ARID5B, MTIF3, ABTB3, CCN1, CALB2, IFI44L, PKD1L2, CFAP263, SLFN5, BCAR3, CD4, SDC4, SLC9A7, AJUBA, MR1, HKDC1, RPS27A, GRK5, BTN3A2, H3C6, CYP11A1, IFI6, ENC1, IFIT2, HIVEP2, BLACAT1, WBP1, TNXB, FZD4, HEBP1, PIK3IP1, SPRY1, TNFRSF21, CA3, LTB, FRMD6, OASL, CLIP2, KIAA1755, BTG2, RENBP, DYSF, MAP2, FNBP1L, NAV1, KDM7A, CCDC141, LRRC23, ZNF467, MID2, OPTN, FAM110C, HABP4, SPATA18, CDK18, BTN3A1, ARHGAP44, TRNP1, RHOBTB1, OAS2, SLC25A27, AMOT, STAT4, IMMP2L, BNIP3L, PRKCA, SACK1A, TRIM4, HDAC9, ABAT, ATF3, TGFA, STPG1, PRDM8, TRIM22, NAV2, YPEL5, CPVL, FILIP1L, ARSD, PTPRB, TUBAL3, ROBO4, WWC1, CYP2E1, STAT2, FOSL2, LDAF1, CHD2, MUC3A, R3HDM2, C1orf52, PRSS23, PDCD4, ICA1, IFFO2, IFIH1, PTPN14, PRKAG2, TRPC1, ARHGAP22, CYLD, MMP14, GADD45A, PCDHB12, HSH2D, MSN, TXNIP, GCKR, MVP, RFX5, SH2D2A, ALS2CL, PAN2, HLA-B, CRY1, AXL, FKBP15, ABTB2, HYDIN, GDPD5, UNC5B, JAKMIP3, VWA5B2, MCTP1, LIX1L, PFKFB2, PODXL, PGGHG, PPM1H, DIRAS2, RPL12, EZH1, NMRK1, NABP1, USP2, DIP2A, FTL, EBI3, BAIAP3, ATG16L2, CCND2, KIZ, LETMD1, NEDD4L, TMEM40, FOS, AFDN, FLCN, TBC1D4, TGM2, BCL2L1, SH3BP4, PARD3B, MYO15B, CEBPG, TRAF3IP2, PPFIBP2, PLAU, METTL25B, ADAMTSL1, AMY2B, TOM1L2, EEIG1, MANBA, LDHD, AHCYL2, EFR3B, FMN1, IDS, ALCAM, PDE4DIP, DOP1B, SLC22A23, TJP3, MX2, TYRP1, VEZT, SESN3, MBD5, DLGAP4, REPS2, GABARAPL1, IDUA, CCDC191, CORIN, PRKCG, C1S, CASZ1, PNPLA7, FKBP14, RBMS2, KCNQ3, TGFBR3, PSAT1, MYBL1, NLRP1, IFIT1, LEPR, TAS2R20, SH2D3C, ZNF534, SERINC5, AMOTL2, ISYNA1, SEMA3D, UAP1, BATF2, PAIP2B, CXCL8, RPS6KA2, ATP2B4, TNFRSF9, RPL9, CTIF, TLCD2, MACF1, EIF4B, ZNF114, SAMD5, CAMLG, VAX2, GPR155, HAPLN3, DTX4, PNRC1, MT1X, DUSP1, ZNF404, DUSP16, TNFAIP3, PTPRR, TBC1D8B, DGKA, MICAL2, TSLP, VCL, UBE2E1, MAST4, SOX4, KCTD12, IFIT3, DEPTOR, TPM4, NPHS1, P4HA1, OSBPL1A, MYO5B, CDKN1C, FBXW8, ITGAX, CD44, ZSCAN30, POU2F2, DHTKD1, SH2D5, ZMIZ1, PATJ, RSAD2, MYL12A, ALPK1, EMP1, KLF4, CORO2A, IFI44, ZDHHC9, COBL, TMTC2, NR4A3, SAMD11, B2M, NRN1, SEL1L3, SGSM1, CTH, FCER2, RUNX2, GSK3B, SERPINA1, ZNF843, TFAP2A, RGS10, ST3GAL5, SRGAP1, TP53INP1, ZNF274, RNF213, GBP1, IFITM1, LGALS3BP, GABARAPL2, IGF1R, LURAP1L, ANXA1, ARHGEF28, TNS4, H3C10, BCL6, CDON, HOXB9, WNT2B, IGIP, MIEF2, CMBL, BHLHE41, SGIP1, ZC3H6, SLC46A3, CAB39L, MPP7, STX3, TGIF1, PCDH1, MEX3B, HLA-F, MYOF, PTPRG, OAS1, CRYL1, UST, KLHL24, KLF9, ZNF277, EIF2AK4, CD99L2, FOXN3, GJB3, GLTP, ENG, RGMB, ITGA3, NME7, ADSS1, CTNNBIP1, ZNF883, LCA5, GPRC5A, GRB10, NR1D2, SEMA3A, GLIPR1, DIRAS3, ZDHHC11B, TDRKH, NFKBIA, CCND1, ARHGAP12, SMAD3, TNIP1, CADPS2, TTBK2, DDIT4, REEP6, PCDHB11, UBE2H, CALD1, WWTR1, BCL9L, ZFP36L1, S100A14, AHNAK2, MEGF6, SMCO2, ITPR3, SERPINE2, LAMB1, GLB1, ZNF774, WNT4, MST1R, FBXL5, NBR1, CRELD1, CRMP1, PCDHB9
